Gene lists read by software from the paper's tables and supplementary files (Rummagene). Names were converted to human gene symbols, whatever the organism studied; row order is not kept.

Genes (95): ANLN, ARHGAP11A, ARL4C, ASPM, AURKB, BIRC5, CACNA1G, CASP2, CCNB1, CCNB2, CDC45, CDC6, CDCA5, CDK1, CDK5, CDKN3, CENPE, CENPF, CENPK, CENPU, CEP55, CKAP2L, COL13A1, COL1A1, COL5A1, COL5A2, DBF4, DLGAP5, FANCI, FGD1, FKBP14, H4C2, H4C3, H4C4, H4C6, H4C9, HJURP, HMGB3, ITGB3BP, KIF11, KIF15, KIF23, LHX2, LMNB2, MAD2L1, MCM4, MELK, MFAP2, MKI67, MMP14, MND1, NCAPG, NCAPH, NEK2, NME1, NMU, NPM3, NREP, NUF2, NUSAP1, P3H3, PAFAH1B3, PAICS, PBK, PCLAF, PIMREG, POGLUT2, POSTN, PRC1, PROM1, PRR11, PTK7, RAD51, RASL11B, ROR2, RRM2, SACK1D, SIX1, SKA1, SPATS2, SPC25, THOC3, TK1, TOP2A, TPX2, TRIP13, TROAP, TTK, TTYH3, UBE2C, UBE2T, UHRF1, UNC5B, VASH2, ZWINT
Column: MOL2-9-1129-s001.docx-0-Gene_symbol
Caption: Supplementary data  Click here for additional data file

Genes (92): ABHD6, ABLIM3, ACAT1, ADH1A, ADH1B, ADH1C, ADIRF, AOC3, ARHGAP15, AZGP1, BEST1, BTG2, CCDC9B, CCL2, CCL3, CCL4, CHL1, CLMN, CP, CRYAB, CSRP1, CYB5A, CYFIP2, CYP4B1, CYP4X1, DAPK2, DHH, DHRS3, EFHD1, EVA1C, FGL2, FOXO1, FXYD1, GAB1, GDPD5, GFRA3, GNAZ, GPD1L, GSN, HBEGF, HCAR2, HEPACAM, IFITM2, IGFBP6, ITGA6, ITGA7, ITGB4, ITIH5, ITPK1, KL, LGI4, LMOD1, LPL, MAL, MAOB, MAP3K11, MKNK2, MOB3C, MPZ, MTURN, NAMPT, NR4A2, NXPE3, P2RY14, PALMD, PFKFB3, PLAAT3, PLEKHA7, PLEKHB1, PLLP, PMP22, PPP1R12B, PPP1R1A, PRNP, PROS1, PTGDS, RABGAP1L, RASSF2, RCAN1, S100B, SCD, SELL, SORBS1, SORBS2, SRC, ST6GALNAC2, TAGAP, TNFSF12, TNNC1, TNXB, TPPP3, VIT
Column: MOL2-9-1129-s001.docx-1-Gene_symbol
Caption: Supplementary data  Click here for additional data file

Genes (25): ACAN, ASGR1, AURKB, BEX1, BIRC5, BMPER, CACNA1G, CDC6, CENPO, CHAF1B, DLGAP5, DLX1, FAXC, HOXB5, ISL1, LMO3, NCAPH, PRC1, PROM1, PRR11, RRM2, TK1, TMEM108, TOP2A, WIF1
Column: MOL2-9-1129-s001.docx-4-Gene_symbola
Caption: Supplementary data  Click here for additional data file

Genes (23): ADIRF, BHMT2, C1S, CFI, CYB5R2, ERAP2, FMO3, IFI35, KLF13, LMOD1, LY75, MALL, OAS2, PALMD, PARM1, PAWR, PHF11, SLC1A1, SPACA9, SV2B, TM4SF18, UBE2E2, UCP2
Column: MOL2-9-1129-s001.docx-5-Gene_Symbola
Caption: Supplementary data  Click here for additional data file

Paper: PMC5528761
